Paper: PMC13799691
Source: Rummagene, which extracts columns of genes from supplementary tables. Genes are given as human symbols even where the study used another organism, and not in the table's order.

Column: ic6c04732_si_001.pdf-11-Atom; ic6c04732_si_001.pdf-188-Atom
Genes (6): C2, C3, C4A, C5, C6, C7

Column: ic6c04732_si_001.pdf-14-Atom_1; ic6c04732_si_001.pdf-66-Atom; ic6c04732_si_001.pdf-170-Atom; ic6c04732_si_001.pdf-188-Atom_1
Genes (7): C2, C3, C4A, C5, C6, C7, C9

Column: ic6c04732_si_001.pdf-16-Atom_3
Genes (5): C2, C3, C4A, C9, SUPT20H

Column: ic6c04732_si_001.pdf-17-Atom_3
Genes (10): BBS9, C12orf57, C2, C3, C4A, C5, C6, C7, C9, PLAC8

Column: ic6c04732_si_001.pdf-25-Atom_1; ic6c04732_si_001.pdf-27-Atom; ic6c04732_si_001.pdf-63-Atom_1
Genes (8): C12orf57, C2, C3, C4A, C5, C6, C7, C9

Column: ic6c04732_si_001.pdf-28-Atom_3
Genes (5): C2, C3, C4A, C7, C9

Column: ic6c04732_si_001.pdf-29-Atom_3
Genes (7): C12orf57, C2, C4A, C5, C6, C7, C9

Column: ic6c04732_si_001.pdf-61-Atom
Genes (8): C12orf57, C2, C4A, C5, C6, C7, C9, SUPT20H

Column: ic6c04732_si_001.pdf-66-Atom_1; ic6c04732_si_001.pdf-170-Atom_1
Genes (8): C2, C3, C4A, C5, C6, C7, C9, TBL1XR1

Column: ic6c04732_si_001.pdf-66-Atom_2; ic6c04732_si_001.pdf-154-Atom_1; ic6c04732_si_001.pdf-170-Atom_2
Genes (12): BBS9, C12orf57, C2, C3, C4A, C5, C6, C7, C9, POLR3H, SUPT20H, TBL1XR1

Column: ic6c04732_si_001.pdf-66-Atom_3
Genes (13): BBS9, C12orf57, C2, C3, C4A, C5, C7, C9, NUCLEOLIN, PLAC8, POLR3H, SUPT20H, TBL1XR1

Column: ic6c04732_si_001.pdf-83-Atom_1
Genes (5): C12orf57, C2, C3, C4A, C5

Column: ic6c04732_si_001.pdf-83-Atom_2
Genes (8): C12orf57, C2, C3, C4A, C5, C6, C9, PLAC8

Column: ic6c04732_si_001.pdf-83-Atom_3
Genes (10): C12orf57, C2, C3, C4A, C5, C6, C7, C9, PLAC8, POLR3H

Column: ic6c04732_si_001.pdf-84-Atom; ic6c04732_si_001.pdf-84-Atom_1
Genes (8): C12orf57, C4A, C5, C6, C7, C9, PLAC8, SUPT20H

Column: ic6c04732_si_001.pdf-84-Atom_2
Genes (8): C12orf57, C4A, C5, C7, C9, PLAC8, POLR3H, SUPT20H

Column: ic6c04732_si_001.pdf-118-Atom_1
Genes (10): C1S, C2, C3, C4A, C5, C6, C7, C9, PLAC8, SUPT20H

Column: ic6c04732_si_001.pdf-122-Atom; ic6c04732_si_001.pdf-122-Atom_1; ic6c04732_si_001.pdf-139-Atom; ic6c04732_si_001.pdf-139-Atom_1
Genes (10): BBS9, C2, C3, C4A, C5, C6, C7, C9, PLAC8, SUPT20H

Column: ic6c04732_si_001.pdf-135-Atom
Genes (9): BBS9, C2, C4A, C5, C6, C7, C9, PLAC8, SUPT20H

Column: ic6c04732_si_001.pdf-139-Atom_2
Genes (9): BBS9, C3, C4A, C5, C6, C7, C9, PLAC8, SUPT20H

Column: ic6c04732_si_001.pdf-139-Atom_3
Genes (9): BBS9, C12orf57, C2, C4A, C5, C7, C9, SUPT20H, TBL1XR1

Column: ic6c04732_si_001.pdf-152-Atom
Genes (9): BBS9, C12orf57, C2, C6, C7, C9, POLR3H, SUPT20H, TBL1XR1

Column: ic6c04732_si_001.pdf-154-Atom_2
Genes (10): BBS9, C4A, C5, C6, C7, C9, NUCLEOLIN, PLAC8, SUPT20H, TBL1XR1

Column: ic6c04732_si_001.pdf-156-Atom_2
Genes (9): C12orf57, C2, C3, C4A, C5, C6, C9, SUPT20H, TBL1XR1

Column: ic6c04732_si_001.pdf-157-Atom
Genes (8): BBS9, C2, C3, C6, C7, C9, SUPT20H, TBL1XR1

Column: ic6c04732_si_001.pdf-157-Atom_2
Genes (10): BBS9, C12orf57, C4A, C5, C6, C7, C9, POLR3H, SUPT20H, TBL1XR1

Column: ic6c04732_si_001.pdf-170-Atom_3; ic6c04732_si_001.pdf-188-Atom_3
Genes (13): BBS9, C12orf57, C2, C3, C4A, C5, C6, C7, C9, PLAC8, POLR3H, SUPT20H, TBL1XR1

Column: ic6c04732_si_001.pdf-183-Atom
Genes (13): BBS9, C12orf57, C2, C4A, C5, C6, C7, C9, F2, F3, PSMD1, SUPT20H, TBL1XR1

Column: ic6c04732_si_001.pdf-185-Atom_1
Genes (8): C2, C3, C4A, C5, C6, C7, C9, PSMD1

Column: ic6c04732_si_001.pdf-186-Atom_1
Genes (6): BBS9, C12orf57, C9, POLR3H, SUPT20H, TBL1XR1

Column: ic6c04732_si_001.pdf-188-Atom_2
Genes (10): C12orf57, C2, C3, C4A, C5, C6, C7, C9, SUPT20H, TBL1XR1
